Paper: PMC8960977
Gene lists read by software from the paper's tables and supplementary files (Rummagene). Names were converted to human gene symbols, whatever the organism studied; row order is not kept.

Column: mmc1.docx-2-ASXL1
Genes (8): BRCC3, CREBBP, DNMT3A, CBL, BCOR, CUX1, BCORL1, BRAF

Column: mmc1.docx-2-EZH2
Genes (8): IKZF2, FLT3, GNAS, JAK1, IKZF1, GNB1, JAK2, IDH2

Column: mmc1.docx-2-JAK3
Genes (7): KIT, MPL, KMT2A, NF1, KDM6A, LUC7L2, KRAS

Column: mmc1.docx-2-NOTCH2
Genes (8): PTPN11, PTEN, PDS5B, PHIP, PPM1D, NRAS, PRPF40B, PHF6

Column: mmc1.docx-2-RAD21
Genes (8): SRSF2, SF1, SMC1A, SMC3, STAG2, RUNX1, SF3B1, SETD2

Column: mmc1.docx-2-SUZ12
Genes (5): U2AF1, TP53, TET2, ZRSR2, WT1
